Gene lists read by software from the paper's tables and supplementary files (Rummagene). Names were converted to human gene symbols, whatever the organism studied; row order is not kept.

Genes (25): ADCY3, ALKAL2, BCDIN3D, BDNF, CADM1, CMKLR2, ELP3, FPGT-TNNI3K, FTO, GALNT10, GNAI3, GNPDA2, GPRC5B, LMX1B, MC4R, METTL15, NEDD4L, NEGR1, PRRC2A, RAB27B, SEC16B, SLC39A8, SLC45A3, TFAP2B, TMEM18
Column: 41366_2021_869_MOESM1_ESM.docx-0-Locus
Caption: CH-OW, and MO-OW [35]. Genotype imputations were performed using the Haplotype Reference Consortium (release **1**)  Supplemental Appendix

Genes (18): ADCY3, ADCY9, BDNF, CALCR, CBLN4, CMKLR2, FAIM2, FTO, GNPDA2, HOXB5, MC4R, METTL15, OLFM4, RANBP17, SEC16B, TFAP2B, TMEM18, TNNI3K
Column: 41366_2021_869_MOESM1_ESM.docx-1-Locus
Caption: CH-OW, and MO-OW [35]. Genotype imputations were performed using the Haplotype Reference Consortium (release **1**)  Supplemental Appendix

Genes (29): ADCY3, ALKAL2, BCDIN3D, BDNF, CADM1, CALCR, CBLN4, CMKLR2, ELP3, FPGT-TNNI3K, FTO, GALNT10, GNAI3, GNPDA2, GPRC5B, HOXB5, LMX1B, MC4R, METTL15, NEGR1, OLFM4, PRRC2A, RAB27B, RANBP17, SEC16B, SLC39A8, SLC45A3, TFAP2B, TMEM18
Column: 41366_2021_869_MOESM1_ESM.docx-2-Locus
Caption: CH-OW, and MO-OW [35]. Genotype imputations were performed using the Haplotype Reference Consortium (release **1**)  Supplemental Appendix

Paper: PMC8380541
